Paper: PMC12175128
Source: Rummagene, which extracts columns of genes from supplementary tables. Genes are given as human symbols even where the study used another organism, and not in the table's order.

Column: or-54-02-08924.nxml-Table_I-Targets
Genes (19): CLDN11, ATG10, IGF1R, SOAT1, ACKR3, EPDR1, FOXA1, BMPR2, FZD8, NOX4, IGF2, RASGRP3, CDC25A, ATM, SATB1, SMARCA5, LDHA, MTMR3, HOXA1
